Paper: PMC5356397
Source: Rummagene, which extracts columns of genes from supplementary tables. Genes are given as human symbols even where the study used another organism, and not in the table's order.

Column: 40575_2017_Article_42.nxml--Litter
Caption: Premise D6, one would expect the incidence of affected pups to average 75%. Table **3**  Pup Phenotypes for Cohort K Litters Produced by an Affected Dam and an Unaffected SireAffectedK2K3K4K5K6K9K10Totals/Means
Genes (5): KRT10, KRT3, KRT4, KRT5, KRT9
